Paper: PMC9729544
Source: Rummagene, which extracts columns of genes from supplementary tables. Genes are given as human symbols even where the study used another organism, and not in the table's order.

Column: Table2.XLSX-工作表1-NAFLD-associated_target_genes
Caption: Click here for additional data file
Genes (908): A2M ABCA1 ABCB11 ABCB4 ABCB7 ABCC2 ABCC3 ABCG1 ACACA ACACB ACE ACE2 ACSL3 ACTB ACTR2 ACTR3 ACTR5 ADAMTS9 ADH1A ADH5 ADIPOQ ADIPOR1 ADIPOR2 ADRB1 ADRB2 AFP AGER AGT AGTR1 AHNAK AHSA1 AHSG AKR1A1 AKT1 AKT2 AKT3 ALB ALDH2 ALMS1 ALOX12 ALPP ANXA2 AOC3 AP2A1 AP2A2 AP2B1 APLN APLNR APOA1 APOA2 APOA5 APOB APOC3 APOE APP APPL1 APPL2 AQP3 AQP9 AREG ARPC1B ARPC2 ARPC4 ASS1 ATAD3A ATF3 ATF4 ATF6 ATP1A1 ATP2A2 ATP7B ATXN2L AXL BAX BBC3 BCAT1 BCL2 BCL2L11 BGLAP BID BIRC2 BIRC3 BIRC5 BMP6 BMPR1A C1QTNF1 C1QTNF3 C1QTNF9 C3 CACNA2D1 CAD CALD1 CAMKK2 CAND1 CANX CASP2 CASP3 CASP7 CASP8 CASP9 CAT CAV1 CCAR2 CCL2 CCL3 CCL5 CCNC CCR2 CCRL2 CCT2 CCT3 CCT4 CCT5 CCT8 CD14 CD163 CD36 CD44 CD55 CD59 CD5L CD68 CDC42 CDH2 CDH5 CDK4 CDK8 CDKN1A CDKN2A CDKN3 CEBPA CEBPB CES1 CES2 CFH CFL1 CFLAR CHIT1 CHUK CILP2 CISD2 CKAP4 CLGN CLTC CLU CMKLR1 CNR1 CNR2 COL13A1 COL1A1 COL3A1 COPA COX4I1 COX4I2 COX5A COX5B COX6A1 COX6A2 COX6B1 COX6B2 COX6C COX7A1 COX7A2 COX7A2L COX7B COX7B2 COX7C COX8A COX8C COXFA4 COXFA4L2 CP CPT1A CPT2 CR1L CRACR2A CRAT CRP CRTC1 CTDNEP1 CTLA4 CTNNB1 CTPS1 CTSB CTSD CTSS CUL3 CWF19L1 CXCL10 CXCL16 CXCL8 CXCR3 CXCR4 CYBB CYC1 CYCS CYGB CYP1A1 CYP2E1 CYP2J2 CYP3A4 CYP4A11 CYP4F2 CYP4F3 CYP7A1 CYP8B1 DARS1 DCLK1 DDIT3 DDX1 DDX17 DDX3X DDX46 DDX5 DDX50 DDX60 DDX60L DEFA1 DGAT2 DGCR8 DHCR24 DHX15 DHX9 DICER1 DKK1 DMGDH DNAJA1 DNAJB11 DNAJC11 DNMT1 DPM1 DPP4 DSP DUSP14 E2F1 EBNA1BP2 EDC4 EEF1A1 EFTUD2 EGFR EHBP1L1 EIF2AK3 EIF2AK4 EIF2S1 EIF3B EIF3E EIF3F EIF3L EIF4A1 EIF4A2 EIF4A3 EIF4G1 ELANE ELOVL6 ENHO ENPP1 ENPP2 EP300 EPAS1 EPRS1 ERLIN1 ERLIN2 ERN1 ESM1 ESR1 ESRRG ETS1 EZH2 F2 F3 FABP1 FABP12 FABP2 FABP4 FADS2 FAF2 FAIM FAM174A FAM3A FAM3B FARP1 FARSA FAS FASLG FASN FDFT1 FETUB FFAR4 FGA FGB FGF19 FGF21 FGFR4 FGL1 FLI1 FLT1 FN1 FNDC3B FNDC5 FOS FOXA1 FST FTO FUNDC2 GANAB GATAD2A GC GCG GCK GCKR GCLC GCN1 GDF15 GFER GFPT1 GGT1 GGT5 GH1 GHR GHRL GLP1R GLT8D2 GLUD1 GOLM1 GOT1 GOT2 GPC4 GPN1 GPNMB GPT GPT2 GPX1 GRN GSK3A GSK3B GSTK1 GSTM1 GSTP1 GSTT1 H1-4 H2BC11 H2BC18 H4C1 H4C11 H4C12 H4C13 H4C14 H4C15 H4C16 H4C2 H4C3 H4C4 H4C5 H4C6 H4C8 H4C9 HADHA HAMP HBA1 HBB HDAC1 HDAC8 HDAC9 HERPUD2 HFE HGF HIF1A HIF3A HLA-DQB1 HMCES HMGB1 HMGCR HMOX1 HNF4A HNRNPA1 HNRNPA3 HNRNPC HNRNPF HNRNPH1 HNRNPK HNRNPL HNRNPM HNRNPU HNRNPUL1 HP HS3ST1 HSD11B1 HSD17B11 HSD17B13 HSP90AA1 HSPA1A HSPA5 HSPA6 HSPB1 HSPD1 HSPH1 HTR2A HUWE1 HYOU1 IAH1 IARS1 IBTK ICAM1 IDH1 IFNL3 IFNL4 IGF1 IGF1R IGF2BP1 IGF2BP2 IGFBP1 IGFBP3 IKBKB IL10 IL17A IL18 IL1A IL1B IL1RN IL21 IL33 IL34 IL4 IL6 IL6R IL6ST ILF2 ILF3 IMMT INHBA INS INSIG2 INSR IRF3 IRS1 IRS2 ITCH JAG1 JUN KHK KLF6 KRT18 KRT7 KRT8 LAMP3 LATS2 LBP LCAT LCN1 LCN2 LCP1 LDLR LECT2 LEP LEPR LIPA LIPC LIPE LITAF LMNA LOX LOXL2 LPIN1 LPL LRPPRC LRRFIP2 LTBP3 LYPLAL1 MACROD2 MAP3K11 MAP3K5 MAP3K7 MAPK10 MAPK11 MAPK12 MAPK13 MAPK14 MAPK8 MAPK9 MAS1 MATR3 MBOAT7 MCM3 MCM5 MCM7 MEIS1 MERTK MIF MLX MLXIP MLXIPL MMP13 MMP2 MMP9 MOGAT2 MSR1 MST1 MTHFR MTOR MTTP MYBBP1A MYC MYD88 MYH10 MYH14 MYH9 MYL6B MYO18A MYO1B MYO1C MYO1D MYO6 NAMPT NCAN NCOA3 NDUFA1 NDUFA10 NDUFA11 NDUFA12 NDUFA13 NDUFA2 NDUFA3 NDUFA5 NDUFA6 NDUFA7 NDUFA8 NDUFA9 NDUFAB1 NDUFB1 NDUFB10 NDUFB11 NDUFB2 NDUFB3 NDUFB4 NDUFB5 NDUFB6 NDUFB7 NDUFB8 NDUFB9 NDUFC1 NDUFC2 NDUFS1 NDUFS2 NDUFS3 NDUFS4 NDUFS5 NDUFS6 NDUFS7 NDUFS8 NDUFV1 NDUFV2 NDUFV3 NFE2 NFE2L2 NFIC NFKB1 NGF NLRP3 NNMT NOS2 NOTCH1 NPPB NR1H2 NR1H3 NR1H4 NR1I2 NR1I3 NRG4 NTS NUCB2 NUCLEOLIN NUDT21 OGG1 OGT OLR1 ONECUT2 P2RX7 P4HB PABPC1 PABPC4 PALLD PARP1 PARVB PC PCBP1 PCBP2 PCSK5 PCSK9 PDGFA PDGFC PDK4 PDXK PEG10 PEMT PEPD PFKFB3 PGAM5 PHGDH PHLPP2 PIK3CA PIK3CB PIK3CD PIK3R1 PIK3R2 PIK3R3 PIN1 PKLR PLAU PLAUR PLIN1 PLIN2 PLIN5 PLTP PNPLA2 PNPLA3 PNPLA7 POLR2D POMP PON1 POSTN PPARA PPARG PPIB PPIG PPP1CA PRDX1 PRDX5 PRKAA1 PRKAA2 PRKAB1 PRKAB2 PRKAG1 PRKAG2 PRKAG3 PRKCE PRKCQ PRKDC PRMT3 PRMT7 PRPF8 PSMC2 PSMD2 PTBP1 PTEN PTGS2 PTPN1 PTPN11 PTPRU PTX3 PUF60 RAB32 RAB37 RAC1 RAMP3 RARRES2 RARS1 RB1CC1 RBM14 RBP4 RDH5 RELA RETN RIPK3 RORA RPL10 RPL10A RPL12 RPL13 RPL23A RPL24 RPL27 RPL3 RPL30 RPL4 RPL5 RPL6 RPL7 RPL7A RPL8 RPL9 RPLP2 RPN1 RPS11 RPS15 RPS15A RPS17 RPS18 RPS2 RPS23 RPS27A RPS3A RPS4X RPS6KA3 RPS6KB1 RPS8 RPS9 RRBP1 RTCB RUVBL1 RUVBL2 RXRA SAMM50 SAP18 SCAP SCARB1 SCD SDCCAG8 SDHA SDHB SDHC SDHD SDK1 SEC16A SEL1L3 SELP SENP3 SERPINA1 SERPINA4 SERPINA6 SERPINB3 SERPINB4 SERPINE1 SERPINF1 SERPINH1 SF3B1 SF3B3 SFRP5 SH3BP5 SHBG SHC1 SHH SIRT1 SIRT3 SIRT4 SIRT5 SIRT6 SIRT7 SLC17A5 SLC23A1 SLC23A2 SLC25A1 SLC25A10 SLC25A11 SLC25A12 SLC25A13 SLC25A22 SLC25A3 SLC25A47 SLC25A48 SLC27A1 SLC27A2 SLC2A1 SLC2A4 SLC2A8 SLC30A9 SLC38A8 SLC39A14 SLC39A4 SLC3A2 SLC40A1 SLC46A3 SLC4A4 SLC9A9 SMAD3 SMAD4 SMAD7 SMPD1 SNRPD2 SNTA1 SOCS2 SOCS3 SOD1 SOD2 SOD3 SOST SP1 SPARC SPINK1 SPP1 SPTAN1 SQSTM1 SREBF1 SREBF2 SRRM1 SRRM2 SRSF1 SRSF4 SRSF6 SRSF7 ST8SIA1 STAR STAT1 STAT3 STING1 SUB1 SUCNR1 SUGP1 SULT2A1 SVIL TAGLN TARDBP TCP1 TERT TET1 TET2 TEX36 TF TFR2 TGFB1 TGFBR1 TGFBR2 TGM2 THBD TIMP1 TIMP2 TLR1 TLR2 TLR4 TLR6 TLR9 TM6SF1 TM6SF2 TMC4 TMEM97 TMOD3 TMPO TMPRSS6 TMSB4X TNC TNF TNFAIP3 TNFRSF11B TNFRSF1A TNFRSF1B TNFSF10 TNFSF11 TP53 TPM1 TPM2 TPM3 TPM4 TRAF1 TRAF2 TRAF3 TRAPPC9 TRIB1 TRIB3 TRIM21 TRPC4AP TSHB TTF2 TTR TUBA1C TUBA8 TXN TXNL1 TXNRD1 TXNRD2 TYSND1 UBD UBQLN4 UCP1 UCP2 UFM1 UGDH UGT1A1 UGT1A10 UGT1A3 UGT1A4 UGT1A5 UGT1A6 UGT1A7 UGT1A8 UGT1A9 UQCR10 UQCR11 UQCRB UQCRC1 UQCRC2 UQCRFS1 UQCRH UQCRHL UQCRQ USP7 VCAM1 VCP VDR VEGFA VIL1 VIM VTN WNT3A WWTR1 XBP1 XDH XPO4 XRCC5 YBX1 YBX3 YIPF1 YWHAB YWHAE YWHAG YWHAQ YY1 ZNF267 ZNF512 ZP4
